Paper: PMC8261504 (part 113 of 183)
Source: Rummagene, which extracts columns of genes from supplementary tables. Genes are given as human symbols even where the study used another organism, and not in the table's order.

Column: ADVS-8-2101458-s006.xlsx-S_Table_8_1_TCGA-Unnamed_86
Caption: Supporting Table 8.1  Click here for additional data file
Genes (1329): AADAT, AASDHPPT, ABCB1, ABCB10, ABCB9, ABCG1, ABCG2, ABRAXAS2, ACADM, ACADVL, ACAP2, ACBD5, ACER2, ACO1, ACOT6, ACOX1, ACP5, ACSL5, ACTA1, ACTA2, ACTB, ACTN2, ADA, ADAM17, ADAM32, ADAMTS5, ADARB1, ADCY7, ADCY9, ADCYAP1, ADH1C, ADRA2A, ADRB2, AFM, AFP, AGTR1, AIFM2, AIM2, AK4, AKAP13, AKR1C3, AKT1S1, ALCAM, ALDH1B1, ALDH2, ALDH3B2, ALG8, ALX1, ALYREF, AMACR, AMY1A, AMY1C, ANAPC1, ANAPC11, ANAPC13, ANKRD11, ANKRD6, ANKS3, ANKZF1, ANTXR1, ANXA1, AP3D1, APBB3, APLP2, APOA5, APOBEC3B, APOC1, APP, APPL2, AQP1, AQP7, ARAP3, ARFGAP3, ARFRP1, ARGLU1, ARHGAP33, ARHGEF11, ARL4A, ARL4D, ARL6IP5, ARLN, ARMC8, ARMCX5, ARPC5, ARRB1, ARSA, ARSD, ASAP1, ASAP2, ASB2, ASCC3, ASS1, ASTN2, ATE1, ATF4, ATG101, ATG12, ATG14, ATG2A, ATG5, ATM, ATOX1, ATP5F1A, ATP5F1E, ATP5PD, ATP6V0C, ATP6V0E2, ATXN3, ATXN7L1, AURKA, AUTS2, AXIN1, B4GALNT3, B4GALT1, B4GALT6, BAG1, BAIAP2, BAK1, BARD1, BATF, BBLN, BBX, BCAS1, BCL2L1, BCL2L12, BCL2L15, BCL6, BDKRB2, BET1L, BEX1, BGN, BIK, BIN1, BIN2, BIRC3, BLCAP, BMF, BMP1, BMP7, BMPR2, BPGM, BRD7, BRD9, BRINP3, BTG1, BTG2, BYSL, C19orf67, C1GALT1, C21orf58, C3orf49, C4BPA, C9orf152, CA10, CACNA1D, CACNB3, CALM3, CALML4, CAMK1, CAMK2D, CAMKV, CAPN1, CAPN5, CASP8AP2, CBX5, CCAR1, CCDC137, CCDC54, CCDC85B, CCDC85C, CCDC92, CCN1, CCNA1, CCNA2, CCNB1IP1, CCNB3, CCND2, CCNG1, CCNH, CCNO, CCR2, CCR7, CCSER2, CD14, CD2, CD22, CD36, CD38, CD4, CD44, CD59, CD72, CD84, CD9, CDC14A, CDC20, CDC25A, CDC42EP3, CDC42SE2, CDCA3, CDCA7, CDH1, CDH2, CDH3, CDK1, CDK17, CDK2AP1, CDK6, CDKN2B, CDKN3, CEBPB, CEBPD, CEBPG, CEBPZ, CELF6, CEMIP2, CENPA, CENPF, CENPK, CENPT, CEP192, CEP70, CFAP70, CFD, CFHR5, CFLAR, CGA, CHCHD10, CHD4, CHD9, CHEK1, CHEK2, CHI3L1, CHMP4B, CHST15, CHURC1, CIT, CITED1, CKS2, CLASRP, CLCF1, CLDN3, CLDN4, CLDN6, CLDN8, CLEC2B, CLU, CMC2, CNKSR3, CNNM4, COA1, COL10A1, COL11A1, COL15A1, COL1A2, COL4A4, COL5A2, COL7A1, COPS5, COQ9, COX4I2, COX6C, COX7A2, COXFA4L2, CP, CPSF1, CPT2, CRAT, CRBN, CRIP1, CRIP2, CRK, CRLF1, CRNN, CRYGD, CSHL1, CSPG4, CST9L, CSTF2, CTDSPL, CTHRC1, CTNNA1, CTPS2, CTTN, CUL4B, CUL5, CWF19L1, CXCL1, CXCL11, CXCL12, CYP21A2, CYP24A1, CYP2B6, CYP2E1, CYP2R1, CYP3A5, CYP4F2, CYP51A1, CYSTM1, CYTH1, CYTH4, DAAM1, DAB2, DAPK1, DAZAP1, DAZAP2, DBNL, DCBLD2, DCLRE1A, DCXR, DDI1, DDR1, DDX1, DDX3X, DDX49, DDX60, DEFB125, DELE1, DENND4C, DEPDC1B, DGAT1, DHRS12, DHRS7, DIAPH1, DKK2, DKK3, DLAT, DLGAP3, DLST, DNAJB2, DNAJB9, DNAJC21, DNAJC3, DNM1, DOCK4, DOK5, DPF3, DPM1, DST, DSTN, DTL, DTX1, DUSP12, DUSP14, DUT, DYNLL2, DYNLT1, DYSF, DZIP1, E2F5, E2F8, EBF3, ECM1, EEF2, EFEMP1, EGR1, EID1, EIF2B1, EIF3H, EIF3M, EIF5, ELF5, ELK3, ELMO1, ELMOD2, ELOA, EMC6, EMID1, EML4, EMP3, ENDOD1, ENO1, EPHA1, EPHX2, EPN2, ERAP1, ERBB2, ERCC1, ERO1B, ESAM, ESRRB, ETFBKMT, ETS1, EXOSC3, F10, F2RL1, F8, FABP4, FABP5, FAM110B, FAM131C, FAM149A, FAM149B1, FAM153A, FAM47C, FAM91A1, FANCI, FBP1, FBXO45, FBXO9, FCER1A, FCN1, FCN3, FERMT2, FGB, FGD1, FGF13, FGF16, FGF19, FGFR1OP2, FGL2, FGR, FKBP5, FLNA, FLNC, FLVCR2, FN1, FOXC1, FOXD2, FOXF2, FOXK2, FOXP1, FRMD4A, FSHR, FSTL1, FUBP3, FUCA1, FXN, FXYD3, FZD5, FZR1, GAB2, GABPA, GABRG3, GADD45G, GALNT6, GAN, GAPDH, GAPDHS, GAST, GATB, GDA, GDI2, GDNF, GEM, GFOD1, GFUS, GGH, GIMAP4, GIMAP5, GINS2, GJA1, GJB2, GJB3, GK5, GLB1, GLG1, GLIPR1, GLRA2, GLUL, GMDS, GMEB1, GMPS, GNAI3, GNB3, GNB4, GNG11, GNG13, GNG7, GNGT1, GNPAT, GNRH1, GOT2, GPNMB, GPR19, GPR4, GPR65, GPS1, GPX3, GRAMD1C, GRHPR, GRIA2, GRIA4, GRIK1, GRIK2, GRM3, GSN, GSTA1, GSTA4, GSTM1, GSTO1, GTF2B, H1-0, H2AC4, H2AX, H2AZ2, H2BC11, H3C2, H3C4, H4C12, H4C13, H4C6, H4C9, HADH, HBEGF, HBP1, HBS1L, HCAR2, HCK, HCST, HDAC2, HEATR6, HECA, HECTD3, HERC2, HERPUD1, HEY1, HGD, HGFAC, HIVEP2, HLA-C, HLA-DQA1, HLA-DRB1, HLA-G, HMCN1, HMGB3, HMGCS1, HMGCS2, HMMR, HNMT, HNRNPH2, HNRNPM, HNRNPU, HOXA1, HOXA4, HOXA7, HOXC8, HPN, HS3ST1, HSD17B11, HSD17B4, HSF1, HSF4, HSP90AA1, HSPA1A, HSPA2, HSPA9, HSPB1, HSPD1, ICAM1, ICMT, ID1, IDH2, IER3, IFFO1, IFI27, IFI44L, IFI6, IFNA16, IFT80, IGF2BP1, IGF2BP3, IGFBP1, IGFBP2, IGFBP3, IGFBP4, IGFBP6, IKBIP, IKBKB, IKBKE, IL12B, IL1A, IL1R1, IL1R2, IL6, IL6ST, IL7, IL7R, INHA, INHBA, INHBE, INPP4B, INPP5A, IPPK, IQGAP2, IREB2, IRF2, IRGM, IRX3, ISLR, ITGA2B, ITGA5, ITGAE, ITM2B, JAG1, JAK3, JMJD6, JPT1, JRKL, JUN, KCNK4, KCNQ2, KCNU1, KDELR3, KDR, KIAA0232, KIF11, KIF1C, KIF20A, KIF26B, KIF3C, KIF4A, KLF3, KLF4, KLHDC2, KLHL18, KLK3, KMO, KMT5B, KPNA2, KPNB1, KRT18, KRT33B, KRT81, KRTAP5-2, KTN1, KYNU, LAMC2, LAMP3, LAPTM4B, LAPTM5, LARP6, LAX1, LBR, LDB1, LDHA, LDHB, LDHC, LDLR, LDLRAD4, LEFTY1, LEFTY2, LFNG, LGALS3, LGALS4, LGALS9, LHFPL6, LIFR, LIG4, LIMA1, LIMS3, LMAN1, LMO7, LONP2, LPIN1, LPL, LPP, LRR1, LTC4S, LTK, LYN, LYPD3, LYPLA1, LYZ, MAB21L4, MADCAM1, MAFF, MAGEA1, MAK16, MALL, MANEA, MAP2K1, MAP2K2, MAP3K13, MAP3K14, MAP3K2, MAPK1, MAPK10, MAPK11, MAPK12, MAPT, MARCO, MARVELD2, MAT2A, MATK, MAZ, MB21D2, MBIP, MBTPS1, MC2R, MCAM, MCL1, MCM3, MCM4, MDK, MDM2, MED24, MEF2D, MELK, MERTK, MET, METTL3, MFN1, MFSD11, MGST1, MIIP, MKI67, MKRN1, MLF1, MLH3, MLKL, MLLT6, MMP14, MMP19, MMP2, MMP25, MNT, MOV10, MRC1, MRPL19, MRPL35, MRPL4, MSH5, MSL3, MSLN, MT1A, MT1E, MT1X, MTARC1, MTFR1L, MTG2, MTHFD2, MTOR, MTPAP, MUC20, MX1, MX2, MYBL1, MYC, MYCN, MYH10, MYH14, MYL4, MYL9, MYLK, MYNN, MYO1E, MYT1, N4BP2L1, N4BP2L2, NAA20, NAA38, NAA40, NAAA, NABP1, NAMPT, NAT1, NCBP2, NCKAP1, NCLN, NDEL1, NDRG4, NDUFA11, NDUFAB1, NDUFB2, NDUFC1, NEDD1, NEFL, NELL2, NF2, NFATC1, NFIL3, NFKB2, NFYA, NFYB, NGDN, NID2, NINL, NKAIN3, NLRP1, NLRP4, NME2, NNAT, NOD2, NOL10, NOP16, NPAT, NPHP1, NPHS2, NPIPB3, NPM1, NPM3, NPTX1, NR2F2, NR3C1, NR6A1, NRG1, NRTN, NSD3, NT5DC2, NT5DC3, NTNG1, NUCLEOLIN, NUDT4, NXT2, OAS2, OAT, OGDH, OLR1, OMP, OPN3, OR10A7, OR10H2, OR10P1, OR5L1, OR7D2, ORC6, OSBPL1A, OSGEPL1, OSR2, OTP, OVOL3, OXA1L, P2RX3, P2RX4, PADI2, PAH, PAIP1, PAK5, PANK2, PAPPA, PAPSS1, PAPSS2, PAQR6, PARN, PARP8, PBDC1, PBX1, PBX3, PCDH11X, PCDHA7, PCK1, PCNA, PCSK5, PCTP, PDE1A, PDE2A, PDGFB, PDGFD, PDGFRA, PDHA1, PDK4, PDLIM1, PDLIM3, PDLIM5, PDLIM7, PDZD8, PECR, PEX1, PFKP, PFN2, PGK2, PGM2, PGS1, PHC2, PI4K2A, PIAS4, PIGH, PIK3C2A, PIK3CB, PIK3CD, PIK3CG, PIK3R1, PIK3R2, PIMREG, PIPOX, PISD, PKMYT1, PKP1, PLA2G12A, PLA2G7, PLA2R1, PLAAT2, PLAC8, PLCE1, PLGRKT, PLPP3, PMAIP1, PMPCB, PMS1, PNPLA2, POLB, POLR1B, POLR1H, POLR2A, POLR3B, POSTN, POU2AF1, PPDPF, PPFIA1, PPFIA2, PPIC, PPIL4, PPM1E, PPP1CA, PPP1CC, PPP1R12A, PPP1R13B, PPP1R14A, PPP1R14B, PPP1R14D, PPP1R1A, PPP1R27, PPP2R5D, PPP6R3, PRDX4, PRIM2, PRKAA1, PRKAA2, PRKAB1, PRKACA, PRKAG3, PRKAR2B, PRKCD, PRKCG, PRKCH, PRKDC, PRKX, PRMT2IP, PRR11, PRR3, PRX, PSCA, PSD3, PSMB1, PSMB7, PSMC6, PSMD11, PSMD13, PSMD2, PSMD6, PSMD9, PSME1, PSME2, PSMG2, PSPC1, PTCD1, PTGS2, PTK7, PTN, PTP4A3, PTPN5, PTPN6, PTPRB, PTPRC, PUF60, PYGB, PYGM, QPRT, RAB13, RAB15, RAB17, RAB31, RABGAP1L, RABGGTA, RAC1, RAC2, RAI14, RALA, RALYL, RANGAP1, RAP1B, RAPGEF4, RAPGEF5, RARA, RARS1, RASGEF1B, RASGEF1C, RB1, RBM39, RBP4, RDH11, RERGL, RFC3, RGS10, RGS14, RGS18, RGS8, RIMKLB, RIN2, RIOK1, RIPK2, RLF, RNASE1, RNASEH2A, RND3, RNF125, RNF150, RNPEP, RNPS1, ROCK2, RPAP1, RPE, RPL13, RPL18A, RPL19, RPL3, RPL35A, RPL36A, RPL37, RPLP1, RPP25L, RPS26, RPS27, RPS6, RPS6KA5, RPS6KB1, RPS6KB2, RRAS2, RRM2, RRS1, RSPO1, RSPO3, RTN4, RTRAF, RUNX1T1, RUVBL1, RXRB, RYR1, S100A10, S100A11, S100A2, S100A7, SACS, SAMD12, SAP30, SAPCD1, SAR1A, SART1, SASH1, SATB1, SATB2, SBDS, SCAF11, SCAPER, SCARF2, SCML1, SCYL3, SEBOX, SEC13, SEC23B, SEC62, SEC63, SEL1L, SEMA4D, SEMA6A, SERPINB7, SERPINE1, SERPINF1, SERPINF2, SF3B3, SFN, SGK1, SH2B3, SH3RF1, SHC1, SHCBP1, SHLD2, SHMT1, SHMT2, SHOX, SKAP1, SKIC2, SKIC8, SLBP, SLC12A1, SLC16A1, SLC16A3, SLC16A9, SLC1A1, SLC22A23, SLC22A4, SLC22A7, SLC25A10, SLC25A19, SLC25A36, SLC25A51, SLC27A6, SLC29A1, SLC2A1, SLC37A4, SLC38A10, SLC39A5, SLC39A6, SLC44A5, SLC45A1, SLC4A1, SLC6A2, SLC6A7, SLC6A9, SLC7A14, SLC7A5, SLCO2A1, SLCO4C1, SLPI, SMAD4, SMAD6, SMC1A, SNAPC3, SNAPC4, SNRK, SNRPD1, SNTB2, SNX24, SNX3, SOAT1, SOCS1, SOCS5, SORBS2, SORL1, SP110, SPAG5, SPARC, SPAST, SPCS1, SPHK1, SPINDOC, SPINT2, SPOCK3, SPTA1, SPTAN1, SQLE, SREBF2, SRM, SRPX2, SRRM1, SRSF5, SSBP1, SSBP2, SSH1, ST3GAL6, ST7, ST8SIA4, STAM2, STAT4, STAT5A, STC2, STIP1, STK17B, STK38, STMN1, STMN3, STRADA, STX16, SUCLG2, SULF2, SUPT20H, SUPT4H1, SV2B, SYK, SYNCRIP, SYNPO2, SYT6, SYTL2, SYVN1, TAC1, TAF12, TAF9, TAPBP, TASL, TBC1D1, TBCCD1, TCAF1, TCF21, TCF7L1, TCF7L2, TESC, TESK1, TESPA1, TEX30, TFDP2, TFRC, TGFB2, TGFBR3, TGIF1, TGIF2, TGM2, TGOLN2, THAP12, THEM4, THSD4, TIAM1, TK1, TLE1, TLE2, TLL2, TLN1, TLR1, TLR7, TMED2, TMEM176B, TMEM185B, TMEM204, TMPO, TMPRSS4, TMSB4X, TMT1A, TNFAIP6, TNFSF14, TNNT2, TNPO2, TOB2, TP53, TP53INP1, TP73, TPP2, TPR, TPST1, TPX2, TRAM2, TRAT1, TRIB1, TRIM22, TRIM36, TRIM38, TRIM44, TRIO, TRIP11, TRIP13, TRNT1, TRO, TROAP, TRPC3, TRPS1, TRPV2, TRPV6, TSC22D1, TSG101, TSLIG3A, TSPAN13, TSR3, TUBA1B, TUBA4A, TUBA8, TUBB, TUBG1, TULP4, TXN, TXNIP, TYMS, TYR, U2SURP, UAP1L1, UBA52, UBAP2L, UBE2D2, UBE2G1, UBE2N, UBE2S, UBE2V1, UBE2W, UBLCP1, UBQLN2, UBR1, UGCG, UGGT1, UGT2B17, UNG, UNKL, UPF2, UROD, USE1, USP22, UTF1, UTP18, VAV3, VCAM1, VEGFA, VGLL3, VIM, VKORC1L1, VMP1, VPREB1, VPS28, VPS36, VTI1A, VTI1B, VTN, VWA1, VWF, WASHC4, WBP11, WDHD1, WDR41, WDR45, WNT11, WNT9B, WRN, WT1, WTAP, WWC1, XK, XPO7, XRCC5, YAF2, YBX3, YPEL4, ZBTB17, ZBTB7B, ZC3H12C, ZCCHC14, ZDHHC11, ZEB2, ZFP36, ZFP36L1, ZMAT3, ZMYND8, ZNF212, ZNF292, ZNF304, ZNF326, ZNF362, ZNF431, ZNF513, ZNF595, ZPR1, ZSCAN18, ZWILCH, ZYX

Column: ADVS-8-2101458-s006.xlsx-S_Table_8_1_TCGA-Unnamed_87
Caption: Supporting Table 8.1  Click here for additional data file
Genes (1341): A2M, AASDHPPT, ABCC3, ABCC5, ABCC6, ABHD6, ABLIM1, ACAA1, ACADS, ACBD6, ACOT7, ACOXL, ACSBG1, ACSL1, ACSL3, ACSS3, ACTN1, ACTN4, ADAMTS12, ADAMTS5, ADAT2, ADCY2, ADD3, ADGRG2, ADM, ADTRP, AFF4, AGAP1, AGFG1, AGPAT5, AGTR1, AGTR2, AHNAK, AHR, AHSA1, AIF1, AIRE, AKAP9, AKR1B15, ALAD, ALCAM, ALDH18A1, ALDH2, ALDH3A2, ALG13, AMD1, AMFR, AMIGO1, AMIGO2, AMMECR1, AMY2A, ANKEF1, ANKH, ANKRD12, ANKRD33B, ANKS6, ANP32A, ANXA3, ANXA8L1, AOX1, AP1B1, APOC1, APOD, APTX, AQP4, AQP9, AR, ARAP1, ARFIP2, ARG2, ARHGAP27, ARHGEF11, ARL5B, ARRDC2, ARSB, ARSH, ASAH1, ASAH2B, ASB13, ASNS, ASPN, ASS1, ATF3, ATIC, ATP1A1, ATP2B1, ATP5PB, ATP5PD, ATP6V1C1, AURKB, AZGP1, B2M, B4GALT6, B9D2, BAD, BAG3, BANP, BASP1, BBLN, BCAT2, BCL2A1, BCL6, BDKRB1, BEX4, BHLHE41, BIRC5, BLOC1S1, BMP1, BMP2, BMP4, BMPR1A, BNIP3, BOC, BOP1, BRAF, BRD2, BRD3, BRI3BP, BSCL2, BTRC, BUB1B, BUD31, C10orf95, C11orf65, C11orf71, C14orf119, C17orf75, C1QB, C6orf58, C8A, C9orf43, CA3, CABLES2, CACNA1A, CADPS2, CALCA, CALD1, CALR, CALU, CAMK2B, CAMK2D, CAMK2G, CANX, CAPN7, CBFA2T3, CBFB, CCDC126, CCL3, CCL5, CCNB1, CCNB1IP1, CCND1, CCNE1, CCNG1, CCNG2, CCP110, CCR3, CCR5, CCR7, CCS, CD163L1, CD1D, CD247, CD248, CD38, CD3D, CD40, CD55, CD58, CD63, CD80, CD9, CD93, CD99, CDA, CDC20, CDC23, CDC27, CDC42EP5, CDC6, CDC7, CDCA8, CDH5, CDK1, CDK3, CDK6, CDK8, CDKN1B, CDKN1C, CDO1, CDT1, CDX2, CEACAM1, CEACAM6, CEBPD, CEBPZ, CELF4, CENPA, CENPE, CENPF, CENPM, CENPU, CEP76, CFAP20DC, CFB, CFHR1, CFLAR, CFTR, CHD6, CHD7, CHD8, CHEK1, CHI3L1, CHPF2, CHRDL1, CIAO1, CIBAR1, CIITA, CKS2, CLASRP, CLCN6, CLCN7, CLDN2, CLDN5, CLDN7, CLEC3B, CLGN, CLIP2, CLNS1A, CLTA, CLTRN, CLU, CMPK1, CMTM3, CMTR1, CNRIP1, CNTNAP1, COL10A1, COL12A1, COL13A1, COL17A1, COL1A2, COL27A1, COL4A5, COL5A2, COL7A1, COMP, COMT, COPS7A, COQ3, COX10, COX17, COX6A2, COX6C, COX7A2L, COX7B, COXFA4L2, CPT2, CREG1, CRIP1, CSDC2, CSF1, CSF1R, CSF2RA, CSTA, CSTF3, CTBP2, CTNNA1, CTSC, CTSD, CTSH, CUL4B, CUL5, CX3CL1, CXCL1, CXCL10, CXCL14, CXCL2, CXCL3, CXCL8, CXXC4, CXXC5, CYB5D2, CYCS, CYLD, CYP24A1, CYP2J2, CYP3A43, CYP4A11, DAAM2, DAB1, DACH1, DAD1, DAPK1, DBNDD1, DBP, DCAF6, DCAF8, DCBLD1, DDX10, DDX17, DDX39A, DDX6, DEFB118, DEFB128, DEPDC1, DEPDC1B, DGAT2, DHCR7, DHH, DHRS3, DHRS7C, DIAPH3, DIO2, DKK1, DLC1, DLGAP5, DLK1, DMBT1, DNAAF1, DNAJA1, DNAJB1, DNAJB2, DNAJC2, DNAJC22, DNALI1, DNM2, DNMT3A, DNMT3B, DOCK2, DOK2, DOK6, DPM2, DRD4, DSG3, DSP, DST, DTL, DUSP4, DVL3, DYNC2I2, DYNLT3, DYRK1A, E2F1, E2F3, E2F4, E2F8, EDEM1, EEIG2, EFHC1, EFNB2, EFS, EHD2, EI24, EIF1, EIF2AK2, EIF2AK3, EIF2S3, EIF3I, EIF4A1, EIF4A3, EIF4E3, EIF4EBP1, EIF4G3, ELK1, ELK3, ELOVL1, ELOVL7, EMC8, EMC9, ENAH, ENC1, ENDOU, ENO1, ENO2, ENPP5, ENTPD4, ENTPD8, EPAS1, EPHA1, EPHA7, EPHB6, EPM2A, EPS8, ERBB3, ERF, ERVW-1, ESPL1, ESS2, ETF1, ETS1, ETV5, EVI2A, EXOC5, EXOSC1, EXOSC3, F11, F13A1, F2RL2, F3, FABP5, FABP7, FADS1, FADS2, FAM13A, FAM76B, FANCD2, FANCE, FARP1, FAS, FASN, FAXDC2, FBN1, FBRS, FBXO21, FBXW11, FBXW12, FCGRT, FCMR, FEN1, FERMT2, FFAR2, FGD4, FGF10, FGF13, FGF2, FGF21, FGFR3, FGL2, FHL2, FKBP11, FLOT1, FN1, FOLR2, FOS, FOXA1, FOXG1, FOXL1, FREM1, FRMD6, FSCN1, FST, FTSJ1, FUCA1, FUS, G3BP1, GABRE, GABRR1, GADD45A, GADD45B, GALC, GAPDH, GATA4, GCHFR, GDPD5, GFI1B, GFPT1, GFRA1, GHR, GINS1, GINS3, GJA4, GLO1, GLRX, GNA13, GNB1, GNB3, GNB4, GNG10, GNG3, GNGT1, GNRH2, GOLT1B, GOSR1, GPC3, GPLD1, GPN1, GPR173, GPR183, GPR19, GPRC5B, GPSM1, GRAMD4, GRB10, GRIK1, GRIK3, GRINA, GRK5, GSN, GSTA2, GSTM3, GSTO1, GXYLT2, GYS1, H1-0, H2AC14, H2AC17, H2AC18, H2AC6, H2BC21, H3-4, H4C1, H4C11, H4C12, H4C14, HBB, HBG2, HCLS1, HDAC3, HDLBP, HEATR1, HEPACAM2, HERC3, HES1, HEXA, HIF1A, HKDC1, HLA-DQB1, HLA-DRA, HLA-DRB1, HLA-F, HMG20B, HMGB1, HMGB2, HMMR, HNF1A, HNF1B, HNRNPR, HOMER2, HOXA11, HOXC4, HOXC6, HPGD, HPS1, HPS5, HSDL2, HSP90AB1, HSPA12A, HSPA1A, HSPA2, HSPA5, HSPB2, HSPBP1, HSPD1, HTR1B, HTR1F, HTRA3, HUS1, ICAM1, ICOSLG, ID1, IDI2, IFI16, IFI30, IFI44L, IFIT1, IFIT3, IFITM3, IFNAR2, IGF1R, IGFBP2, IGFBP7, IGSF1, IK, IKZF4, IL10RB, IL12RB1, IL17B, IL17RC, IL17RD, IL1RN, IL20RA, IL2RG, IL4, IL6, IL7R, ING5, INHBA, INPP4B, INSR, IQGAP3, IRF3, IRF5, IRF8, ISG15, ITGA2, ITGA2B, ITGA4, ITGB1, ITGB5, ITK, ITPKA, IVD, IVL, JAG1, JAK1, KANK2, KANSL1, KARS1, KAT6B, KCNJ3, KCNJ6, KCNK1, KCNQ3, KCNV1, KCTD9, KDM6B, KHSRP, KIAA1549, KIF21B, KIF26A, KIF5A, KIFC1, KIN, KIR2DS5, KIT, KITLG, KIZ, KLF14, KLF5, KLHDC8A, KLHL24, KLHL7, KLRD1, KMO, KMT2C, KNTC1, KPNA1, KREMEN1, KRIT1, KRT16, KRT18, KRT19, KRTAP4-12, KXD1, LAMA2, LAMA5, LAMB2, LAMP2, LAPTM5, LASP1, LATS2, LBH, LBR, LCN2, LDAF1, LDHB, LDLRAD3, LEPR, LGALS3, LGI1, LHX6, LILRB1, LIMCH1, LIMK2, LIPE, LITAF, LIX1, LMAN2, LMCD1, LMNA, LMNB1, LMTK1, LONP2, LOX, LPAR1, LPIN1, LPL, LPP, LRATD1, LRBA, LRRC58, LRRC66, LSM2, LSR, LXN, LYRM7, MACROH2A1, MACROH2A2, MAD2L1, MAFK, MAGEA3, MAGEA6, MAGED1, MAGOH, MAK, MAN1A1, MAOB, MAP2K1, MAP2K4, MAP2K7, MAP3K20, MAP3K4, MAP4K4, MAP4K5, MAP6, MAPK1, MAPK13, MAPK3, MAPK9, MAPKAPK2, MAPKAPK3, MARCKS, MARCO, MARK4, MBD4, MBNL1, MBOAT2, MC3R, MCL1, MCM2, MCM3, MCM4, MCM6, MCM7, MCOLN3, MDH1, MDK, ME3, MED1, MED12, MED21, MED6, MED9, MEGF6, MEIS2, MET, METTL3, MFHAS1, MFSD1, MFSD2A, MIB1, MID1, MIF, MINDY2, MKNK1, MLST8, MMP11, MMP2, MMP8, MMP9, MOB4, MOBP, MOGS, MPG, MPHOSPH9, MRI1, MRPL1, MRPL12, MRPL17, MRPL9, MRPS10, MRTO4, MSH3, MSR1, MT1F, MT1HL1, MT2A, MT3, MTCP1, MTHFD2L, MTMR11, MUC13, MUC15, MX2, MXD1, MXI1, MXRA8, MYB, MYC, MYCN, MYD88, MYH11, MYH7, MYH7B, MYH9, MYL2, MYO10, MYO1B, MYO6, MYOD1, MYOM2, MYRIP, N4BP2L1, NAB1, NAGLU, NATD1, NCAM1, NCAPD2, NCBP1, NCOA3, NDN, NDRG1, NDRG2, NDRG3, NDST2, NDUFC2, NECAB1, NECTIN2, NEFL, NEFM, NEK2, NELFCD, NET1, NEUROD4, NFATC1, NFE2, NFE2L3, NFIA, NFIC, NFKBIA, NFKBIZ, NFYA, NHP2, NIT2, NKTR, NKX2-5, NLGN4X, NMI, NMNAT1, NNT, NOC3L, NOP2, NOP58, NOTCH1, NPEPL1, NPTN, NQO1, NR1H3, NR4A1, NR5A2, NRCAM, NRG4, NTF3, NTN1, NTN5, NUAK1, NUCLEOLIN, NUF2, NUPR1, NUSAP1, NYNRIN, OARD1, OAS2, OASL, ODC1, OGDH, OGFRL1, OIT3, OLIG1, OR10AD1, OR56B4, OR5D18, ORC3, ORC5, OSTM1, OXT, PADI2, PAFAH1B1, PAG1, PAK3, PAQR5, PARD6A, PARN, PARP1, PBK, PBX4, PCDH17, PCDH7, PCED1A, PCK1, PCLAF, PCP4L1, PCSK6, PDAP1, PDCD4, PDE4DIP, PDGFRB, PDZK1, PEA15, PENK, PER3, PFKFB1, PFKFB4, PFKM, PGAM1, PGAM2, PGAP1, PGK1, PGLS, PHB1, PHF14, PHLDA1, PHLDA3, PI4K2A, PIK3AP1, PIK3CG, PIK3R1, PIK3R3, PIM1, PIP, PIP4K2A, PIR, PIWIL1, PKD1, PKM, PKMYT1, PKP2, PLA1A, PLA2G10, PLA2G4A, PLA2G4F, PLAGL2, PLCD4, PLCG1, PLD2, PLEKHF2, PLPP1, PLXDC2, PLXNA1, PMP22, PNP, POF1B, POLA1, POLR2B, POLR2J, PON2, POSTN, POU1F1, PPARG, PPIC, PPID, PPP1CB, PPP1R10, PPP1R15A, PPP1R2, PPP1R8, PPP2CB, PPP2R5E, PRDX4, PRDX5, PRG3, PRKAB1, PRKACB, PRKAR2B, PRKCA, PRKD3, PROK1, PRR15, PRRC1, PRRX1, PRSS2, PRSS23, PSD3, PSIP1, PSMA7, PSMB2, PSMB4, PSMB8, PSMC1, PSMC4, PSMD1, PSMD10, PSMD12, PSMD3, PSME2, PSPH, PTBP1, PTEN, PTGER4, PTHLH, PTPN11, PTPN14, PTPRE, PTPRK, PTPRO, PUM1, PVALB, PVR, PYY, RAB11FIP2, RAB11FIP3, RAB15, RAB27B, RAB29, RAB3B, RAB5C, RAB5IF, RAB6A, RABL3, RAC2, RACGAP1, RAD51B, RAF1, RAMAC, RAMP1, RAN, RANBP2, RANGAP1, RASL12, RBBP4, RBBP8, RBKS, RBM28, RBM3, RBM47, RBP1, RBPJ, RCOR1, RDX, RELA, REN, REPIN1, RESF1, REV1, REX1BD, RFC2, RGS3, RHOBTB3, RHOH, RHOU, RIC8A, RIF1, RNASE4, RNASET2, RNF122, RNF146, RNF180, RNF44, RNH1, ROMO1, RP2, RPE65, RPGR, RPL13A, RPL15, RPL19, RPL21, RPL22, RPL28, RPL3, RPL35A, RPL37, RPL4, RPLP0, RPLP2, RPN1, RPS17, RPS19, RPS27, RPS4Y1, RPS7, RRM1, RRM2, RRP9, RUBCNL, RUNX1, S100A11, S100A4, S100A6, S100B, S100P, SACK1C, SAMD12, SAR1B, SARAF, SASH1, SAXO6, SC5D, SCEL, SCG5, SCGN, SCLY, SCRG1, SCRIB, SCRN1, SDC1, SDC2, SDCBP, SDHB, SDR42E1, SEC22A, SEC31B, SEC63, SEL1L, SELENOH, SEMA3B, SEMA4B, SENP7, SEPHS2, SERHL2, SERPINB1, SERPINB2, SERPINE1, SERPINE2, SESN2, SET, SF3B5, SFPQ, SH2D4A, SH3GL1, SH3GL2, SHCBP1, SHFL, SHMT1, SIM2, SIRPA, SIRT1, SKA1, SLAIN1, SLAMF8, SLBP, SLC12A2, SLC12A4, SLC16A1, SLC22A23, SLC22A5, SLC24A5, SLC25A12, SLC25A5, SLC27A1, SLC2A1, SLC2A10, SLC30A4, SLC35F2, SLC36A1, SLC39A5, SLC40A1, SLC41A2, SLC4A10, SLC5A12, SLC5A3, SLC7A10, SLC7A11, SLFN12L, SLITRK3, SLX1B, SMAD3, SMARCA4, SMC1A, SMC3, SMC4, SMIM12, SMPDL3A, SNAI3, SNRK, SNRPA1, SNX7, SNX9, SOD2, SORL1, SOS1, SOX11, SOX2, SOX7, SOX9, SPON2, SPPL2A, SPRY2, SPTAN1, SQOR, SRP9, SRRT, SRSF1, ST14, ST3GAL3, ST3GAL6, ST6GAL1, ST6GALNAC1, ST8SIA4, STAMBPL1, STAP1, STAT5A, STAT5B, STK17B, STK24, STK32B, STX11, STX18, SUB1, SULT2A1, SUPT5H, SUPT7L, SYNM, TACC2, TAF12, TAF13, TANGO6, TANK, TAP2, TAPBP, TAPBPL, TARBP1, TARP, TASOR, TBC1D10C, TBC1D2, TBC1D2B, TBCE, TBX2, TC2N, TCAIM, TCEAL9, TCF21, TCF4, TCF7L1, TCP1, TENT5A, TESK2, TET1, TFAP2B, TFF3, TFR2, TGFBR3, TGM2, THBS1, THOC1, THRAP3, THTPA, TICAM2, TIMM8B, TIMP1, TJP3, TLR2, TMC5, TMC8, TMED10, TMEM243, TMEM263, TMEM33, TMEM35A, TMEM51, TMEM59L, TMEM71, TMEM87A, TMPRSS9, TNC, TNFAIP3, TNFAIP8, TNFRSF21, TNFSF14, TNFSF9, TNNI1, TNNT3, TNPO1, TNS1, TNS2, TP53, TP53I3, TP53INP1, TPCN1, TPD52, TPST1, TPX2, TRAF1, TRAF5, TRAFD1, TREX2, TRIAP1, TRIB2, TRIL, TRIM52, TRIO, TRIP13, TRPC6, TRPV4, TSC22D4, TSHZ1, TSPAN11, TSPAN8, TSPYL1, TTC13, TTC9B, TTK, TTLL4, TTN, TUBA4A, TUBA8, TUBB, TXNDC5, TXNIP, TXNRD1, UBAC1, UBE2F, UBE2J1, UBE2M, UBE2R2, UBE4B, UBQLN1, UCK2, UGCG, UGT2B15, USP1, USP18, USP9X, UTP18, VAMP4, VAV3, VCAM1, VMP1, VPS28, VTI1A, VWF, WAS, WDR1, WDR43, WDR45, WDR46, WNT16, WNT5B, WSB1, WSCD1, WT1, XAB2, XBP1, XCL1, XCR1, XPNPEP1, XPO5, XYLT1, YBX3, YIPF6, YME1L1, YWHAG, ZBTB4, ZCCHC10, ZDHHC16, ZDHHC21, ZFP36L2, ZFPM1, ZFR, ZNF22, ZNF296, ZNF335, ZNF365, ZNF423, ZNF467, ZNF513, ZNF521, ZNHIT1, ZZZ3

Column: ADVS-8-2101458-s006.xlsx-S_Table_8_1_TCGA-Unnamed_88
Caption: Supporting Table 8.1  Click here for additional data file
Genes (1306): AASDH, ABCA3, ABCB8, ABCC3, ABHD14B, ABLIM1, ACADVL, ACAT2, ACO2, ACTA1, ACTB, ACTG1, ACTL7B, ACVR1C, ADAMTS4, ADCY1, ADCY4, ADGRA2, ADH1C, ADM2, ADRA1B, AFF3, AFM, AGPS, AGRN, AHR, AK2, AK4, AKAP1, AKAP8L, AKR1C1, ALDH1A2, ALDH1B1, ALDH4A1, ALKBH1, ALOX15B, ALYREF, AMACR, AMBP, AMD1, ANAPC10, ANGPT2, ANK1, ANKRD13C, ANO9, ANTXR1, ANXA1, ANXA11, ANXA3, AP1B1, AP2M1, APBB2, APLNR, APLP2, APOL1, AQP7, AREG, ARFGEF3, ARHGAP35, ARHGAP4, ARHGEF17, ARID3A, ARID5B, ARL4C, ARLN, ARMC2, ARMCX2, ARRDC2, ASAP2, ASB15, ASB4, ASF1B, ASPH, ASXL2, ATG9B, ATM, ATOH1, ATP13A3, ATP2B1, ATP2B2, ATP2B4, ATP5F1B, ATP5MC1, ATP5MC3, ATP6V0A1, ATP6V1H, ATP9A, ATPAF2, ATXN7, AURKB, B2M, B4GALT5, B4GALT6, BAG2, BAIAP3, BARX2, BBS2, BCAN, BCAS1, BCAT1, BCL11A, BCL2, BCL2L1, BCL2L13, BCL9L, BEX2, BGN, BICRAL, BIRC3, BIRC7, BLMH, BLVRA, BLVRB, BMF, BMP4, BMP6, BRCA2, BRD4, BRSK1, BRSK2, BRWD1, BTC, BTG3, BUB1, C11orf24, C1GALT1, C1RL, C1orf54, C2CD4A, C3AR1, C9orf152, CA12, CACNA1D, CALCA, CALCB, CALCR, CALCRL, CALD1, CALM1, CAMK2B, CAMK2G, CAMKMT, CAP1, CASD1, CBR4, CBS, CCDC174, CCDC6, CCL5, CCNA1, CCNA2, CCNB2, CCND2, CCNL1, CCR10, CD1B, CD22, CD24, CD36, CD3E, CD48, CD53, CD55, CD63, CD69, CD79B, CD86, CDA, CDC14B, CDC16, CDC25A, CDC27, CDC45, CDC50A, CDC6, CDCA3, CDCA7, CDH1, CDH16, CDH19, CDK1, CDK10, CDK12, CDK16, CDK17, CDK19, CDK2AP1, CDKN1A, CDKN1C, CEBPA, CEMIP, CENPC, CENPF, CENPW, CES1, CFL2, CFLAR, CFP, CGN, CH25H, CHAF1B, CHD1, CHEK1, CHI3L2, CHKA, CHMP2A, CHPT1, CHRNB1, CHRNG, CHST1, CIRBP, CITED2, CKAP2, CKS1B, CLDN1, CLIC1, CLK3, CLMN, CLPS, CLU, CMKLR2, CNMD, CNN1, CNN2, CNPY3, COL11A1, COL12A1, COL13A1, COL1A2, COL4A1, COL4A2, COL5A1, COL6A2, COL8A1, COL9A3, COLEC12, COPRS, CORO1A, COX5A, COX5B, CPD, CPEB3, CPEB4, CPNE8, CRACD, CRELD2, CRIP1, CRIPT, CSF2, CSNK1D, CSNK2A1, CSRP1, CST3, CSTB, CTNND2, CTSC, CTSD, CTSH, CTSW, CTSZ, CUL3, CUL4A, CWF19L2, CWH43, CXCL11, CXCL12, CXCL8, CXCR1, CXCR4, CYBRD1, CYC1, CYCS, CYP1B1, CYP26A1, CYP27A1, CYP2A6, CYTIP, CYYR1, DAPK2, DAZAP2, DBNDD2, DCUN1D3, DDHD2, DDIT3, DDIT4, DDR2, DDX10, DDX21, DDX3X, DDX56, DDX6, DDX60, DEFB130A, DEK, DENND6A, DES, DESI2, DET1, DFFA, DFFB, DHFR, DIS3, DKK3, DLK1, DMD, DMRT2, DNAAF11, DNAJA1, DNASE1, DNM3, DOCK1, DPEP3, DPP4, DPY19L1, DRAM1, DSC2, DST, DTD1, DTD2, DTYMK, DUSP1, DUSP4, DUSP7, DYNLL1, DYRK3, DZIP3, E2F2, E2F4, E2F5, EBNA1BP2, ECH1, EEF1A1, EEF1D, EEF1G, EHD1, EHF, EHHADH, EI24, EIF3F, EIF3J, EIF3L, EIF5, ELANE, ELF3, ELK3, ELMO1, EMILIN1, ENO3, ENTPD1, ENTREP3, EPHB2, EPN2, EPRS1, EPS15, ERBB4, ERICH1, ERRFI1, ESCO2, ESPN, ESYT1, ETV1, EVX2, EWSR1, EXOSC1, EXOSC3, EXPH5, EYA4, F10, F12, F2, F2R, F2RL2, FAAH, FABP3, FADS2, FAM13A, FAM162A, FAM3A, FAM76A, FANCM, FBXO34, FBXO4, FCMR, FCN2, FCRL4, FECH, FEM1C, FEN1, FER1L6, FERD3L, FERMT1, FERMT2, FGF10, FGF11, FGF20, FGFR3, FGR, FKBP4, FKBP7, FKBP9, FNDC3B, FOXO1, FOXO3, FRAT1, FREM2, FRMD4A, FTH1, FTHL17, FXYD3, FXYD5, FYN, FZD2, FZD3, FZD6, G0S2, GABARAPL1, GABPB2, GABRP, GABRQ, GABRR2, GADD45A, GADD45B, GALNT1, GALNT2, GALNT7, GANAB, GAS1, GAS7, GATA2, GATA4, GCH1, GCOM1, GCSH, GDF15, GDF3, GDPD3, GEMIN8, GEN1, GFRA2, GGA2, GGT1, GIT1, GJA1, GLRX, GLUD1, GM2A, GNA13, GNG11, GNG4, GNGT2, GNPTG, GNRHR, GNS, GOLGA3, GOLGA7, GOLGB1, GOLM1, GPAT2, GPHN, GPM6B, GPR19, GPSM3, GRAP2, GREM1, GRIA4, GRIFIN, GRIK2, GRINA, GRIP1, GRK5, GRK6, GRM1, GRM2, GSTA3, GTF2IRD1, GUSB, GXYLT1, H2AC21, H2AC6, H2AZ2, H2BC12, H4C11, H4C2, H4C3, H4C4, H4C6, H4C9, HAT1, HAUS1, HAUS3, HAUS7, HBEGF, HCAR3, HCFC1R1, HCN4, HDAC11, HDDC2, HDDC3, HEG1, HEMK1, HGH1, HGSNAT, HIC1, HID1, HIF3A, HIGD1A, HLA-DMA, HLA-DOA, HLA-DRA, HLA-G, HM13, HMG20B, HMGA2, HMGCL, HMGCR, HMGCS2, HMGN2, HMMR, HNRNPL, HOXA3, HOXA5, HOXB6, HOXC9, HPR, HPS1, HRAS, HS3ST1, HSD17B3, HSD3B2, HSP90AA1, HSPA1B, HSPA4, HSPA8, HSPB1, HSPG2, HTATIP2, ID2, ID3, IDE, IDH3B, IDI1, IDUA, IER2, IFI27, IFI30, IFIT1, IFNAR2, IFNB1, IFNGR1, IGFBP2, IGFBP7, IGFBPL1, IKBKE, IKBKG, IL11, IL12B, IL1R1, IL1R2, IL27RA, IL36A, IL3RA, IL5, IL6, INF2, ING1, INHBA, INHBB, INPP5A, INPPL1, INTS11, INTS2, IP6K1, IPO5, IQSEC1, IRF2BP2, IRF2BPL, IRF4, IRX3, ISOC1, ITGB3, ITIH1, ITPA, ITPKA, ITPKB, JAG1, JCHAIN, JMJD6, JUN, JUNB, JUP, KANK2, KARS1, KASH5, KAT2B, KBTBD8, KCNAB2, KCNF1, KCNJ8, KCNMB2, KCNN4, KCNS1, KCNV2, KDM5A, KIF18A, KIF23, KIF2C, KIF5B, KLC2, KLF4, KLF6, KLF9, KLHL24, KPNA2, KRAS, KRT17, KRT18, KRT19, KRT5, KRT7, LAPTM4A, LARP7, LASP1, LBR, LCN10, LCOR, LDHD, LEP, LEPROT, LGALS3, LGALS3BP, LGR6, LHFPL6, LILRA1, LIN28A, LITAF, LMAN1, LONP2, LPIN1, LRRC15, LRRC57, LSM1, LSM2, MACROH2A1, MAFK, MAG, MAGEB2, MAGED2, MAL, MAN1C1, MANEAL, MAOA, MAP1LC3B, MAP2K1, MAP2K2, MAP2K3, MAP3K14, MAP4, MAP4K4, MAP7D3, MAPK1, MAPK10, MAPK8, MAPK8IP3, MAPKAPK2, MAPKAPK5, MAPRE1, MARCKSL1, MASP1, MAST1, MATN2, MBNL1, MBTPS1, MC4R, MCCC2, MCFD2, MCL1, MCM10, MCM5, MCM6, MCM7, MCMBP, MCRIP2, MED12L, MED22, MED8, MEF2A, MEGF9, MEIS3, MFAP3L, MFNG, MGLL, MGMT, MID1, MIEN1, MIF, MINAR1, MINDY3, MINPP1, MIS18BP1, MKI67, MLLT6, MMD, MME, MMP14, MOB2, MOBP, MOSMO, MPEG1, MPHOSPH10, MPI, MRPL19, MRPL21, MRPL35, MRPL51, MRPL9, MRPS11, MSMO1, MT3, MTHFD1, MTMR3, MTO1, MTOR, MTR, MTX2, MUC16, MUCL1, MVP, MYBL1, MYC, MYCN, MYCT1, MYEF2, MYL4, MYLIP, MYO1B, MYRF, MZF1, N4BP1, NAB1, NACC2, NADK, NAMPT, NASP, NAV3, NBN, NCAPH, NCK2, NCSTN, NDC1, NDEL1, NDRG2, NDUFA12, NDUFS1, NDUFS6, NDUFS7, NDUFV2, NECTIN2, NEK7, NELL2, NES, NF2, NFATC3, NFKBIA, NFKBIZ, NFX1, NFYB, NIBAN1, NINL, NKAPD1, NMNAT1, NMRAL1, NOG, NOP58, NOS1, NOSIP, NOTCH1, NPAT, NPEPPS, NPL, NPR3, NR0B1, NR4A1, NRAS, NRN1, NRP1, NRP2, NRSN1, NTAN1, NTRK2, NUDCD3, NUDT14, NUDT3, NUP153, NUP188, NUP205, NUP210, NUSAP1, OAS1, OCRL, ODC1, OGT, OPALIN, OPCML, OPN5, OR10A7, OR13F1, OR5AS1, OTUD4, OVOL2, P2RX3, P2RY12, P4HB, PAF1, PAK1, PAK2, PAK5, PAPSS2, PAQR7, PARD3, PARL, PBK, PBX3, PBXIP1, PC, PCBD1, PCK2, PCMTD2, PCOLCE2, PCSK1N, PCYT1B, PDCD4, PDE1A, PDE4A, PDE8A, PDGFA, PDGFD, PDXK, PER2, PERP, PEX11A, PF4V1, PFDN6, PGK1, PGS1, PHACTR1, PHACTR2, PHIP, PHLDA1, PHLDB2, PHYH, PHYKPL, PIGA, PIGM, PIK3R1, PIK3R2, PINK1, PITPNC1, PKLR, PKP1, PKP2, PKP3, PLAU, PLCB1, PLCXD3, PLEC, PLEK, PLEKHH2, PLK1, PLOD3, PLPP3, PLSCR1, PMCH, PNLIPRP2, PNN, POLA2, POLE2, POLM, POLR2C, PORCN, POU2F3, PPAN, PPARD, PPARG, PPIC, PPM1A, PPP1R12A, PPP1R14A, PPP1R3B, PPP1R3C, PPP2CA, PPP4R3B, PPP6C, PRDX6, PREPL, PRKAB2, PRKACA, PRKACG, PRKAR2A, PRKCB, PRKCD, PRKCG, PRKCI, PRKCQ, PRSS16, PRSS23, PRXL2A, PSMB3, PSMB4, PSMB9, PSMD11, PSMD13, PSMD2, PSMD4, PSRC1, PTEN, PTGER3, PTGIS, PTK7, PTPRCAP, PTPRE, PTPRF, PTPRG, PTPRU, PTTG1, PTTG1IP, PYGB, RAB11A, RAB31, RAC1, RAC3, RAD1, RAD51D, RAF1, RAMP2, RANBP1, RANGAP1, RAP2B, RAPGEF3, RASA4, RASAL2, RB1, RB1CC1, RBBP4, RBL1, RBMX, REC8, REL, RELA, RELB, REN, RFC3, RFC4, RGCC, RHOBTB3, RHOJ, RIGI, RIMKLB, RIN1, RIOX2, RNASE2, RNASE4, RNASEK, RNF126, RNF128, RNF138, RNF152, RNF169, RNF213, RNF24, RNGTT, RO60, ROCK2, RPA2, RPAIN, RPGRIP1L, RPIA, RPL17, RPL18, RPL21, RPL22L1, RPL26, RPL37A, RPL9, RPLP1, RPN1, RPRD2, RPRM, RPS12, RPS2, RPS25, RPS6, RPS6KA6, RPS8, RPSA, RRM2B, RTN4, RUBCNL, RUNX1, RXFP2, S100A2, S100A4, S100A8, S100P, SACK1D, SAMHD1, SAP18, SAT1, SAXO6, SBNO2, SCAMP1, SCARB1, SCCPDH, SCD, SCHIP1, SCML2, SCN8A, SCUBE2, SDC4, SDHC, SEC31A, SELENOM, SELPLG, SEMA3F, SEMA6D, SEPHS1, SERPINA1, SERPINA10, SERPINB2, SERPINE2, SERTAD1, SFRP1, SFXN3, SGPL1, SH3BP5, SH3KBP1, SHC3, SHCBP1, SHLD2, SHMT2, SIAH1, SIGLEC7, SIX5, SKP1, SLC12A4, SLC13A5, SLC16A1, SLC16A14, SLC16A6, SLC1A5, SLC25A10, SLC25A4, SLC25A6, SLC29A1, SLC2A11, SLC2A2, SLC30A10, SLC31A2, SLC35B4, SLC35D2, SLC39A8, SLC3A2, SLC7A8, SLF2, SLFN12, SLFN5, SMAD2, SMAD4, SMARCC1, SMC3, SMCHD1, SMIM11, SNCG, SNN, SNRPB, SNX10, SNX15, SOCS1, SOCS2, SOS1, SOX21, SOX3, SP110, SPAG11A, SPAG5, SPARC, SPC25, SPCS3, SPESP1, SPMAP2, SPMIP4, SPNS3, SPON1, SPP1, SPPL2A, SPRED1, SPRY2, SPTAN1, SPTB, SPTLC2, SQLE, SQSTM1, SRD5A1, SRF, SRPK2, SRPK3, SRPX, SRRM2, SRSF1, SRSF2, SRSF5, SSBP2, SSH3, SSR4, SSRP1, ST8SIA1, STAR, STARD10, STAT3, STAU1, STBD1, STING1, STIP1, STK10, STK11, STK32C, STMN1, STMN2, STS, SUGP1, SULF2, SULT2A1, SUMO2, SYNCRIP, SYT1, SYT2, TAF1, TAF5, TAF6L, TAFA3, TBC1D31, TBC1D8, TBP, TBXT, TCF12, TCF20, TCF21, TCHP, TCTA, TDG, TENT4B, TET1, TEX30, TFDP2, TFF1, TFG, TFPI2, TFRC, TGFA, TGFB1, TGFB3, TGFBI, TGFBR1, TGFBR3, TGIF1, TGOLN2, THBD, THEM5, THUMPD3, THY1, TIGD4, TIMM21, TIMP1, TIMP2, TIMP3, TKT, TLR4, TM4SF1, TM9SF1, TMA7, TMED3, TMEM107, TMEM120A, TMEM131L, TMEM158, TMEM170A, TMEM187, TMEM263, TMEM63A, TMEM63B, TMEM98, TMPRSS2, TNFAIP6, TNFRSF10B, TNFRSF18, TNFSF11, TNPO3, TOMM22, TOPBP1, TOX, TOX2, TP63, TP73, TPM1, TPM4, TPRKB, TRAF3, TRAFD1, TRIAP1, TRIB1, TRIB3, TRIM14, TRIM36, TRMT1L, TSEN2, TSPAN15, TSPAN2, TSPAN3, TSPAN6, TSPAN8, TSTD1, TTC23, TTC28, TTF1, TTLL7, TUBB4B, TUBG2, TUFM, TXN, TXNIP, TYROBP, TYRP1, U2AF1, UBA52, UBE2B, UBE2L3, UBE2Q1, UBL3, UBL4A, UBN1, UBR4, UBR7, UCHL1, UFM1, UGT2B7, UGT3A2, UGT8, UNC119, UNC5B, UPK3B, UQCRB, UQCRFS1, UQCRH, URI1, USP15, USP20, UTS2R, VAX1, VEGFD, VLDLR, VPREB1, VPS28, VPS4A, VSIR, VSNL1, VTN, VWA5A, VWF, WARS1, WBP2, WDR26, WDR81, WEE1, WIF1, WNK3, WNT2, WNT3A, WNT6, WNT7B, WWC1, XRCC5, YEATS2, YEATS4, YME1L1, YTHDC1, ZBTB20, ZBTB38, ZCCHC24, ZDHHC7, ZFPM1, ZFY, ZFYVE26, ZIC1, ZKSCAN4, ZKSCAN5, ZMAT2, ZMYM2, ZNF165, ZNF263, ZNF37A, ZNF503, ZNF587, ZNF600, ZNF704, ZNF750, ZNF93, ZSWIM2
